Paper: PMC11861128
Gene lists read by software from the paper's tables and supplementary files (Rummagene). Names were converted to human gene symbols, whatever the organism studied; row order is not kept.

Column: 10238_2025_Article_1600.nxml-Table_1-Target
Genes (11): SPRY2 FASLG PTEN PDCD4 RECK SOX5 THBS1 KRIT1 SPRY1 SERPINB5 TIMP3
